Paper: PMC3262799
Source: Rummagene, which extracts columns of genes from supplementary tables. Genes are given as human symbols even where the study used another organism, and not in the table's order.

Column: pone.0029979.s012.xls-table_S7-Gene
Caption: site similarity (the full list of genes with respective seed site coordinates is in **Table S7**)  List of target genes that are regulated by multiple miRNAs. (XLS)  Click here for additional data file
Genes (79): BBX, PHF6, ABHD17B, CNOT6L, KLF12, EPC1, ATXN7L1, CAMK2D, JMY, CNOT2, KMT2A, DDX5, RBMX, SRSF11, CPSF6, MIER3, ATRX, FUBP3, UXS1, CBFB, EIF4A2, VEGFA, TNRC6A, BMPR2, RFC4, CBX5, INO80D, TNRC6B, LRBA, METTL17, FUBP1, FRYL, PNISR, FXR1, ABL2, TET3, ANKIB1, ITPR1, ZBTB10, UCKL1, RABGAP1L, TULP4, TENT4B, GNAS, SLC25A36, ARID1B, ARGLU1, PDS5A, SETD2, SPTBN1, AMMECR1, MRTFB, TTC14, SIK1, ANKRD28, FOXP1, ZNF420, PURA, LBH, WRNIP1, RSRC2, INTS6L, ERP44, EPHA4, PATZ1, RBM25, TMEM64, CREBZF, MACF1, CFL2, DHX15, ARID5B, FNBP4, ANKRD13C, NUCKS1, HECTD1, SYNCRIP, TRIM37, XPO1

Column: pone.0029979.s008.xls-Sheet1-Gene_Symbol
Caption: results visualized in a heatmap in Figure 2. The full list is available in **Table S3**  List of 696 mRNA transcripts specific to 1, 2 or 3 blood cell subsets. (XLS)  Click here for additional data file
Genes (652): H1-2, CRISPLD2, BST1, MCC, GLIPR1, TBC1D4, MS4A14, CMKLR1, LAMP3, CLINT1, SLC18A2, ATP5MC3, ARL4C, PHB2, VCAN, TRIM14, TPM2, PAX5, MME, PFKFB2, TBL1X, G0S2, DPP4, SORD, PTPRS, ITPR3, S100A10, KIRREL3, PPM1J, TOMM7, DUSP6, BTNL8, IL3RA, TSPOAP1, ELANE, RIN3, CD19, SLC25A37, MREG, ENPP4, GATA3, CNRIP1, NFAM1, SEC31A, LTA4H, RGCC, HAL, PCDH9, ENHO, KLRF1, TIMP1, EIF2B1, BAG3, PILRA, IL2RB, NRP1, GIMAP1, LHFPL2, SLC11A1, JCHAIN, LAMP2, MYC, CD28, NDRG2, ATP13A2, PIK3C2B, CLIC2, SH2D2A, SUGT1, SCT, ARG1, PLXNA4, CD9, IL4R, BSPRY, HDC, IL5RA, CACNA2D2, CD22, CTSW, EIF3F, CEACAM3, CYYR1, PTGDR2, DSC2, DDX39A, CCAR1, FAM162A, IDH3A, KIT, LGR6, SNN, UBASH3A, EAF2, ADGRE3, KARS1, CLIC3, CXCL8, NSMAF, CYP1B1, TRIB1, P2RX5, GPI, SLC7A7, ANXA3, TLR8, RNASE6, CLEC4A, SLC38A11, CHRM3, PAM, UBE2E3, MATK, RASGRP3, TNFRSF25, UQCRH, CFD, ASGR1, CD72, SEC14L1, PPP2R2B, TACSTD2, SLA, FLT3LG, CTSG, SRPX, FCHSD2, CLC, PKIG, NOSIP, FCRL2, B3GNT5, CD300A, MAFF, TYROBP, SLC7A5, FASLG, MGST1, ESYT1, LRRC36, PLEKHF1, RPA1, VSTM1, FCRLA, SCARA5, TFRC, SLC25A36, KLRD1, P3H2, OLIG1, TGFBR3, CXXC5, F2R, SIGLEC10, BNC2, S100A12, DERL3, ENPP1, IFIT1, PTGER4, PAPSS1, LTK, AMPD2, PTGDR, CD14, FRAT2, CNTNAP2, XCL1, CEP63, SAV1, TNFAIP6, PLD4, NELL2, TEX2, CLN8, EIF5B, PAPLN, THEMIS, AJAP1, MS4A1, LPCAT1, GZMH, MBOAT7, ADAM8, MTDH, MAP1A, KANK1, STOM, BCL11B, CHST2, KATNBL1, NAV1, ADORA3, TTC38, CENPU, HNRNPA0, RHEX, EIF2A, CLEC4C, PLS3, SIRPG, IRF7, SH2D1B, DEPTOR, BACE2, IRF4, CCDC50, PSMC2, FYB1, BCL2, GIMAP2, PRNP, KCTD5, SRSF7, LBH, PRMT1, SLC45A4, CTSB, GK5, FCER2, MAFB, CLEC10A, SIPA1L2, CX3CR1, DHX34, MYO1E, TMEM273, OSBPL5, SCARB2, IL7R, ZNF589, IL1R2, TOGARAM2, DNASE1L3, CSRNP1, CCDC88A, RHOBTB3, OGT, EBF1, DPYSL2, PACSIN1, EPHB1, RORA, SLPI, LDLRAP1, GAS6, KBTBD8, CD3G, TRIB2, GUSB, RBP7, ACTN1, ANP32B, FOLR3, CD160, TBX21, CACNA2D3, CXCR5, MCUB, EVI2A, AQP9, VASH2, GFI1B, STK17A, RASSF4, MRPS15, MXD1, DAB2, PPP4R1, CAT, TNIK, R3HDM4, TPD52, CMTM2, MS4A6A, MRPL3, HLA-DOB, NOP53, RGS3, FCRL5, HOPX, KLHL14, LEF1, TMEM50B, PROK2, FBXO7, MMP9, SNX22, GZMK, ST6GALNAC4, TECPR2, GZMA, LY86, RIN2, CUEDC1, ITM2C, TRAF4, CDH1, INPP1, STMN1, GPR171, MOXD1, TCF7, COL26A1, GZMB, CR2, CYP4F3, ETS1, RUNX2, PHPT1, OXNAD1, KLRB1, AIM2, IRS2, TMEM154, CSF1, PYHIN1, DACH1, SCAMP5, AEBP1, CD40, IL6R, FAS, VNN2, KLRK1, BIRC3, SMARCD3, KRT5, IL10RA, FCRL3, S100A8, TMEM176B, CD1C, FBXL16, PDIA6, ECHDC1, F5, HSPA9, PLPP5, FLT3, COMMD7, SLC12A6, N4BP1, CEP78, SOD2, BCL6, EPS8L2, OSBPL10, RNF149, FFAR2, ADGRG1, EPAS1, HNMT, RNASE2, CD37, IFNLR1, CLIP4, EID1, ZCCHC7, FXYD5, GPM6B, CEBPB, SCN9A, COX6C, ITGA4, PHC2, IDO1, HERPUD1, C1orf54, PIK3R6, H2AC6, CLEC7A, NUCKS1, CD79A, GNPTAB, PTK7, MS4A7, MICAL3, GRAMD1B, CD2, HSPA6, KIR2DL5A, PI3, ADGRE2, IFI16, ENPP2, GASK1B, NRG1, CST7, RNASE3, IMPDH2, CFP, RASD1, SYTL2, CADM1, MAF, PTPN4, ABHD5, BLK, IFITM1, OGFRL1, PTGS2, TIMM10, AFF3, CSF3R, QPCT, ADAM28, FAM221B, LRPPRC, FGR, KCNK10, RASGRP1, VPREB3, RUNX3, NAMPT, ZFAT, C5AR1, TNFRSF10C, MACROD2, COL4A3, SLC31A2, VAMP8, SELPLG, CD52, ERBB2, MCL1, APEX1, CPNE5, DUSP1, LGALSL, BLNK, SRGN, CUX2, GPR34, PRKCH, TLR7, CCT8, CMC1, BCL2A1, UBA2, CRYM, ZDHHC17, FCGR2C, PTRHD1, ACP3, SLC35F3, TAPT1, SCP2, CD81, HLA-DRA, SH3BP4, FGFBP2, KCNJ15, LAMP5, RIMS3, ITGA6, TNFRSF21, CD247, RPL10, IMP4, PRSS23, NIBAN1, DUSP2, TASOR, KLRC3, DGAT2, ADAMTS1, MAL, MLC1, BANK1, PTPRK, PTGDS, IER3, IFIT2, STAP1, PRICKLE1, ADM, CXCR3, NDUFA12, SERPINF1, PRKCQ, PHLDB2, CIB2, FAM174A, NAGA, ITGAX, PRXL2A, CD79B, COL24A1, CD99, FADS3, DDX47, LGALS2, S100A9, ALDH1A1, IL33R, PALD1, GK, N4BP2L1, LRRN3, KCNA5, HNRNPA1, HK3, SPON2, RPL8, PTPRM, COBL, AHI1, CD96, MYOM2, SLC38A1, CDR2, EOMES, TLE3, TAF9, PCM1, SCN3A, IGFBP3, SELENOH, CEBPE, SLAMF8, SAMD3, FPR2, INKA2, HHAT, CD200, SEMA5A, RGS7, STEAP4, ABCB1, IDO2, PDGFD, TCF4, NIBAN3, RPS21, TMEM176A, UBN1, KTN1, CD6, CHST12, APP, CD8A, PLXNB2, TLR4, NDUFB2, IFT57, IL1B, GNLY, RALGPS2, PRSS33, ADGRG3, CCR1, IFNGR2, UGCG, TSPAN13, GTF3A, FCN1, TOMM6, RAB15, CD1D, CD36, FCRL1, CHI3L1, DSP, VPS54, CD68, ACSL1, DDIT3, NCAM1, PADI4, VPS13C, TBC1D31, STAB1, C1orf162, LAMP1, JAML, ADGRG6, H1-10, ALPK1, PRF1, TLR9, CPVL, SOD1, C1QBP, SAMSN1, ELAPOR1, RTN1, IER5, SGMS2, NLRP12, KCTD12, BCL11A, PIGY, PPP1R3B, C1orf21, CCL5, KCNJ2, LRG1, LYN, WNT10A, TCL1A, RABGAP1L, TREM1, HSP90B1, RAB27B, TGFBI, SLC7A11, ADRB2, IGL, POFUT4, HLA-DRB1, SYTL1, S100P, RPS23, CSTA, RNF157, PASK, NT5E, PLA2G7, KCNK17, GZMM, RAB27A, MYBL2, TRAT1, POU2AF1, EPN2, RPL4, FEZ1, LGALS12, PURA, NMT2, DOCK5, CYSTM1, NDUFS4, LCK, S1PR5, ABTB1, SPIB, SWAP70, RBMS3, AHNAK, MYBL1, ALDH2, NKG7, EPHA2, ADGRE1, SYK, KIR3DL1, MGAM, CD3D, CCR3, LILRA4
